Paper: PMC3982805
Source: Rummagene, which extracts columns of genes from supplementary tables. Genes are given as human symbols even where the study used another organism, and not in the table's order.

Column: jvms-76-189.nxml--Items
Caption: cytometry assay: The primary monoclonal antibodies used in the present study are shown in **Table 1**  Monoclonal antibodies used for flow cytometry assayCD3CD4CD8CD45RWC1CD14CD21CD282
Genes (6): CR2, CD4, PTPRC, TLR2, CD14, CD8A
